Paper: PMC11304246 (part 4 of 4)
Gene lists read by software from the paper's tables and supplementary files (Rummagene). Names were converted to human gene symbols, whatever the organism studied; row order is not kept.

Column: ADVS-11-2400692-s002.xlsx-Supplementary_Table_8_RIP_diff-symbol
Genes (1930): ATG2B, SSX2IP, NIPBL, LRP6, IBTK, CASP2, RASSF3, DEK, RHNO1, FAM168B, PIGX, SMARCD1, NELFA, WDHD1, DMRTC1B, RRAGB, UTS2B, SNX25, SERPINI1, PGAP1, PDLIM5, TET3, UBE2Q2, NUP58, CUL4A, SPOPL, OTULINL, NSL1, SFPQ, PIGA, KBTBD8, DNAJC6, LRCH3, EIF2AK3, C5orf47, ETV3, ZNF770, SYPL1, TM2D1, HNRNPC, PBX3, RAB14, LSM14A, BCAP31, DEPTOR, NEDD4L, GNA13, TFCP2, GNPDA2, METAP1, JADE3, SLC25A36, RNF6, ENTPD4, THOC2, SRP9, TRIM4, TSC22D2, ZBTB14, VAMP3, EHHADH, SSX2B, SLMAP, ABCC5, CSNK1G3, TDRD1, ERBB3, TMEM267, DENND10, ZBTB10, GABPA, HIBADH, TRA2B, PTPN13, SLTM, JRK, TRPC1, UHRF1, PCGF6, LRIG1, SNIP1, NARS2, UBE3D, SPRY2, FOXN2, MFAP3, BNIP3, AP3M1, UBE2E3, HENMT1, CHEK1, RUMY4, CAND1, TPRG1L, EPB41, KLF7, PRKAG2, HNRNPR, COQ10A, VPS36, OIP5, MKRN1, USP9X, CLINT1, PAM, FAM9C, CGAS, AGFG2, LRP12, PHAF1, KAT6A, ZFX, YRDC, KCTD18, FANCF, CAPRIN1, SLBP, BNIP2, HOXB3, MAGEA9B, FAM9A, CGGBP1, KDM6A, ZNF483, HTATSF1, INTS2, LSM11, RICTOR, JPT2, NAE1, PARP12, PPAT, S100PBP, MAP3K20, KNL1, SPRED2, XRN1, NUDT15, TFDP1, SACK1D, ZNF141, ARSB, POU3F1, DMD, RAB5A, DTWD1, LPIN2, PDCD4, HMGB2, ZDHHC20, RB1CC1, TWF1, ZNF264, GOLM1, GLCE, HECW2, PDE7A, SLC35E1, CTAG2, TULP4, TGFBR1, TMEM38B, AXIN2, WRNIP1, SCML2, GPR180, DZIP3, FPGT, EML4, TIMELESS, DUT, ETFBKMT, EGR4, SIKE1, GLYR1, EPC2, LMO2, H2AZ2, DCUN1D5, TMX1, BARD1, DAPK1, ZMYND11, HNRNPAB, HECTD2, NCOA5, ASB9, WRN, SPCS2, MYO1B, ITSN1, FMNL2, NRAS, ANGPT1, TRIP13, ZNF280D, RPA2, CCDC6, ACVR2B, HACD3, SMARCC1, MCM6, VAMP4, ZWINT, PPP2CB, GCNT2, CDC37L1, RCBTB1, CRMP1, PIAS3, SLC5A3, SSX2, DSG2, GNB1, FAT1, TXNRD1, TFAP2A, XRCC5, HAPSTR1, JOSD1, UNC119B, CS, YPEL2, MAGEA1, SEH1L, RBL2, COMMD10, MBNL1, ZNF611, PSMD5, ZNF136, ARHGAP29, AGPS, ZNF738, LCLAT1, TMEM17, DR1, PIP4K2B, CHRNA5, SYT14, TRIQK, GTF2E1, ZNF281, USP1, GLS, ARFIP1, SLC25A15, CDC27, RHOA, PPIL4, ISOC1, SEC24A, BEND4, MAGEA2B, PEG3, DIPK2A, MIDEAS, ZHX1, PTPRA, FRY, WASF3, TMEM255B, SHTN1, TGOLN2, SEC23IP, SATB1, XPOT, RAD18, PRMT3, CIAO2A, PAK1IP1, ZNF529, SRSF11, CDK6, KCTD20, RUNDC3B, RYK, PPP4R3C, MAGEB2, LONRF1, FBXO5, ARHGEF26, WIPF2, ZNF217, ZNF185, WBP11, POU2F1, DIP2B, CYFIP1, CENPQ, NELL2, TMEM167A, STON2, CFL2, CD164, CDC7, PRPF18, CHSY1, MIER1, AKIRIN2, ZFAND6, ICE2, MAP1LC3B, DPH6, TEX13D, USP12, CNOT7, SUSD6, RNF103, ABCE1, NUS1, NEK7, MAGEA3, GPRASP2, SENP1, ABCB10, SNRPD1, TRMT6, ARF6, TCF7L2, JAG2, RESF1, SNX6, DCAF12, ACBD3, PPP1R15B, RPS6KB1, PPIP5K2, WNK3, ZNF267, MAGEA12, DDX59, PSMD10, VANGL2, ZNF623, LEPROTL1, CPD, BRD10, STX7, NCOA6, KLC1, TAF1B, RNF227, TGS1, CXCL9, LACC1, UVRAG, GCNA, RNPS1, GOLGA7, ZNF134, DNAJC3, SAE1, HNRNPH2, IRF2BPL, RBM24, PSME3, ARHGEF9, ACTL8, NXT2, RB1, ZNF492, AKAP11, SLC9A6, HLTF, ZNF28, C2orf69, ENPP4, NDC1, SRSF3, CKS2, LAMTOR3, SEMA4D, LDAF1, CMAS, SIN3A, CANX, DIMT1, RANBP2, PCMTD2, TAOK1, MARCHF6, MELK, MOB1B, SIAH2, MORF4L1, C1orf146, POLR2B, TP53INP1, FAM43A, ZNF711, LTO1, NAPB, UNG, ZNF516, RWDD4, PDCD10, FST, FAM9B, ZNF772, EIF4A2, GINS1, COMMD2, HECA, VMA21, LBR, EIF1AD, SMC5, CD2AP, RUNX1T1, WDR44, CDKN2AIP, TERF2IP, WWC1, C11orf58, NAMPT, RNF187, JARID2, STOM, NKIRAS1, BMI1, ATPSCKMT, CCNJ, STAU1, RDH14, AZIN1, SET, RAVER2, TLNRD1, OXSR1, RMI1, TMCC3, SP4, TNFRSF10D, NXPE3, CEP120, ZNF649, ACAD8, KMT5B, RNASEH1, QDPR, EEF1AKMT2, NIPA1, TCL1A, MMS22L, NUP133, ZWILCH, SPRED1, ADGRG6, NRF1, STX12, KIF11, FGD6, GPC4, CPLANE1, PTPN9, SNRK, DENND2C, PLEKHM3, ERH, RIPK2, TMTC4, PCOLCE2, IFT81, SLF1, LMTK2, SPG21, ASB3, VPS26A, MRE11, HMGA1, LEMD3, TMED7, TMEM248, DMRTC1, NCAN, ZNF678, IER3IP1, VPS50, PCNX4, SKA1, NPTN, AP3M2, FUBP1, KDM1B, HNRNPH3, SQLE, RNF144A, EI24, SFR1, FSD1L, DCK, C21orf91, RRN3, SYN2, ZNF850, ZFR, PCLO, PHF6, CLDN18, KHDRBS1, SLC25A17, MON2, SBK1, GDAP1, TRIM45, YTHDF1, PHTF2, ARMC8, CDS2, BCORL1, CASC3, ZNF304, GPR160, TSPYL6, LRCH1, RAN, GLDC, PELI2, TMEM128, FGFR3, GGH, ERRFI1, FAM199X, LNPEP, FAM120C, ZMYM1, PFAS, LNX2, ENTPD5, KLHL24, PASD1, ZNF518A, TCEA1, BNIP3L, SEC24B, PIK3R4, MYEF2, PAXIP1, ATG5, DGKE, YTHDF2, MAD2L1, CCNI, POLR2K, TRPM7, TEAD1, MTBP, IQCB1, FBXW2, RIF1, RBMY1A1, FNIP2, SLC16A10, SINHCAF, KATNAL1, LIN52, NDFIP2, DCAF4L2, FBXO30, DENR, FBXO7, ZC3H15, ACTR3B, MRS2, IREB2, CCDC71L, ASF1A, TTC3, NT5C3A, TCERG1, DDX6, TUT4, MCM2, RAD54B, MIER3, RAD51AP1, FGF14, SLC35F2, MGAT4A, CSGALNACT2, LCMT2, SORCS1, MTMR12, FGF13, SELENOT, MATCAP2, ESCO2, KDF1, CETN2, SKA3, CEP97, RAP1B, SMARCA5, MGAT5, ZNF736, MED14, PIK3C3, ANAPC13, PRKD3, CFAP97, YWHAE, AMOT, IMP3, C14orf39, SSX1, PPP2CA, PARP16, NR1D2, KLHL13, KIT, SECISBP2L, ZNF121, MRPL13, PLEKHA5, EVI5, POLE2, PGGT1B, ZBTB11, PAPOLG, HSDL1, MBOAT2, COPS7B, N4BP1, TAOK3, SPTLC1, ESF1, ATP2A2, ARF4, CEBPG, UBE4B, LIMS1, MED20, VAPA, SIAH1, DHX40, COPB1, PRKDC, UFM1, ELF4, TIMCC, MOB1A, HACD2, TLE1, NCK1, ABL2, ATL2, ACKR3, SAMTOR, FAM76A, MZT1, FOXJ3, STOX1, EEA1, FNIP1, SSH1, MAGEA9, FECH, MAP3K5, RASA1, AMMECR1, CELF1, RAB10, GNPTAB, SCAMP1, PPP1R12A, WNK1, PDIA3, LARP4, GET1, DCAF12L1, PPP3CB, LUC7L2, KICS2, MFHAS1, RBBP4, SPRYD7, ZNF207, DMXL2, SLC39A8, MCM10, USP31, TXNDC15, C1orf52, GJA3, USP3, ROCK1, QTMAN, TOP2B, NET1, SMIM13, GALNT12, FSBP, IL6ST, PRC1, FCHSD2, ADGRA3, SANBR, APP, ARL1, PRKAB2, AGTPBP1, PARD6G, CBX3, RBMXL1, VMA12, NSD3, CCND1, TULP3, MSL2, KAT14, DENND5A, CDKN2C, NR2C2, RBPMS2, DDX17, SDC1, STK26, CNOT6, ZNF468, NMD3, LYSMD3, CHAMP1, CENPP, NEMP1, RRM2B, SLX4IP, STK4, PPP6C, KIF3A, SEPHS1, SMS, FKBP1A, NREP, NPC1, ZBTB34, PLEKHA2, TMEM231, GTPBP2, EBF3, ZNF248, SFT2D1, GAN, CERT1, GOPC, PHF13, LIN9, RWDD2B, PJA2, ATE1, RIT1, RGPD8, DICER1, HERC5, ALG13, MAP7D2, CNTFR, CPSF6, HDIP1, PLEKHG1, ARHGAP5, CMPK1, TKTL1, PCYOX1, CEP135, RPE, WAPL, KLHL15, BLOC1S6, SNX16, POMK, CPSF2, MITF, ATP13A3, MRFAP1L1, PCGF3, RC3H1, TRAPPC6B, SEC23A, ANP32E, DLAT, ELK3, ADAM10, UBQLN1, STK17B, SYNCRIP, UBA2, WTAP, STRADB, ZBED4, MTPN, UHMK1, TUSC3, ABHD17C, ZNF488, MDN1, CRCP, RBL1, ZNF717, MYCBP, CEP85, AKAP10, UBA6, BBS7, HELLS, TMED4, ASF1B, TAF4B, PTPRG, RMND5A, PXT1, ZNF655, XKR9, TMEM123, AMMECR1L, TMEM87A, BANF1, VAT1L, ACER3, XPO1, ABRAXAS1, PALS1, TMEM87B, ZNF765, CYRIA, AEBP2, ECT2, TSHZ3, IMPACT, DCTN4, SEPSECS, ARFGEF1, STAM, PDS5A, SNX10, MED28, MTMR6, SMNDC1, HIF1A, MPHOSPH8, DSCC1, PUS10, CPEB4, CHM, LPCAT2, CDK2AP1, G3BP1, EPB41L5, CD83, FMR1, DCAF4L1, STARD7, TSEN15, TRAPPC8, UCHL5, FGFR2, NAB1, PRIM2, SLC25A32, HS2ST1, PTPN20, AK3, CASP3, SIRT1, TCF12, NAA25, SYCP2L, PUDP, TFAP4, ADNP, KMT2A, BET1, TRAK2, CDK5R1, ITGB3, RGPD6, RGS7, SAXO6, TAF9B, HYCC2, C9orf40, MAGEA6, PMEPA1, LIN28B, CHMP2B, YTHDF3, FOXO1, SPIN1, ANKRD40, PTMA, CTBP2, GPATCH8, SMAD4, PSMC6, TRAFD1, SNX30, RNF11, SS18L1, WDR45B, EFR3A, SPATS2L, QTRT2, TJP1, UBE2G1, SCML1, RSL24D1, RAB18, SLF2, PARP11, SLC11A2, DPYSL2, WDR41, RPS6KA5, CPEB1, PDIK1L, ARCN1, SELENOI, SHE, GCLM, ARHGAP12, CHUK, CDC50A, AADAT, YAF2, PIP5K1A, RFC3, RAP2A, RAB6A, OARD1, EPS15, HLF, AP4E1, TRIM59, SMAD5, MACROH2A1, ATP6V1B2, GOLIM4, LMAN1, PHC3, CCNA2, SLC66A3, U2SURP, DDHD2, HIGD1A, MBTD1, VAMP7, E2F5, CDK2, SART3, C9orf72, CRLF3, N4BP2, SUZ12, PRTG, ZNF518B, MESD, SMCHD1, P4HA2, SOCS5, ZBTB35, NCOA2, PDCL, SLC35F5, GMCL1, ZCCHC2, BZW1, DAZ1, CKAP2, NR6A1, WDR11, GFRA1, G3BP2, MAP3K9, NFYA, MAGEA2, ABCC4, SOX17, CCDC112, THAP11, NPAT, BTBD3, CTDSPL2, ZNF507, PDZRN3, RAMAC, DUSP5, RBBP9, ASZ1, RANBP9, NCOA3, TMEM209, CNTLN, NUSAP1, ZNF333, ZNF624, P4HA1, PELI1, CPOX, PPP3R1, SAV1, UBE2F, HIPK3, MYT1L, KLHL2, EIF4EBP2, YWHAZ, TLK1, HORMAD1, AKTIP, DPY19L3, YY2, FGFR1OP2, PUS7L, MAGT1, CENPK, UTP15, GNB4, RBPJ, HOXB7, PPID, EXOC5, ZBTB33, RAMACL, MIS18BP1, STXBP3, PLEKHA8, ZNF532, UXS1, HNRNPK, ZMYM6, RALBP1, SRBD1, EZHIP, CDC6, ROCK2, HMGB1, FHIP1A, GOLT1B, HMG20A, UBE2E1, ZDBF2, USP34, DDIAS, FAM114A2, KCTD9, TM9SF3, MARK3, PHF14, SRSF6, FAM234B, SEC11A, POPDC1, RBMXL3, MEIOC, PPM1B, CCP110, TBC1D14, LDLRAD3, CNTNAP2, TDRD9, KCTD5, CECR2, PSMA8, BMAL2, MTMR9, SMC1A, KLHL5, PIANP, GID8, CBX1, GEMIN5, DNAAF9, C18orf63, DOCK4, CCDC47, COQ10B, DPPA4, SNN, CCNG2, SIPA1L2, ARHGAP21, KLHL8, TMEM41B, PARPBP, CCNYL1, MEIOB, PLCB1, FZD3, XPO4, AUTS2, MPHOSPH6, RADX, NEK4, NUFIP1, THUMPD1, TMEM14A, RBM12, UNK, TTC33, TMEM230, ZNF761, OSBPL8, FNBP1, BROX, PAIP1, PHAX, YIPF4, ZBTB39, CASP8AP2, TRIM44, ZC3H6, TOP2A, CYB5R4, RUMY3, ARL5A, SLC39A6, TRIT1, PDE5A, DTWD2, XK, RYBP, DMRT1, RBM26, TMEM65, GPR27, RP2, FAM133B, VAPB, ING3, NETO2, PRKX, NAA16, MAGEC1, TAF13, SRR, HSPA13, SYCP3, CLSPN, TSNAX, ELF2, ZNF654, ISL1, ZNF644, RBBP8, GABPB2, ELL2, RRP15, ULK2, DNAAF5, SDC2, PAFAH1B2, TMOD1, FUT4, NUDT21, DNAJB9, PLS3, RRAS2, N4BP2L1, RNF149, DIP2C, MGME1, CKS1B, FAM91A1, FBXO45, TM9SF2, ZC3H13, EMC1, BAZ1B, UBE2B, CNOT6L, MCM3, ACVR1, TBC1D4, BNC2, UBE2D1, NECAB1, E2F6, BORCS7, RMP64, SLC26A2, SBNO1, PTGES3, ITSN2, TBC1D23, SAP30, MORC3, SP3, ZYG11B, BLCAP, STARD4, ARHGAP44, MATR3, C5orf22, ANGEL2, CASD1, POLE3, PLA2G12A, LIPA, BEND2, STRN3, TMEM98, CCT6A, STIMATE, MMGT1, THUMPD2, CASP7, RAB2B, RCAN3, TADA1, CDON, ZFTA, ZNF550, RARG, ZNF280B, KLHL12, SHQ1, TRNT1, ILF3, USP49, PCBD2, NEDD4, PHF12, WDR82, BRWD3, WDFY1, ABHD5, ZNF236, CRY1, CD24, ZNF845, TEX19, PGM2L1, MINDY3, GTF2H2, VPS13A, LANCL1, KLHL20, MIS18A, UTP25, PPM1H, CDCA7, G2E3, GPRASP1, RBM3, PREPL, MCC, PEX19, RPS6KA6, PYGO1, CEP19, LSM6, SPAST, PACC1, CDK17, CNIH3, MB21D2, IQGAP1, ARFGAP3, ARRDC4, SERPINE2, FNBP4, ZNF318, CORO1C, UBR7, GJC1, CACUL1, ARB2A, POLR3G, EEIG2, CTNNB1, TMEM33, FBXW7, GFPT1, RIMOC1, BCLAF1, SOX1, STAG1, WDR76, TMEM168, TCF7L1, CCNB3, NECAP1, AGMO, TMEM184C, ALKBH5, NRBF2, DCPH1, ATAD2, TP53BP2, UBE2T, RCOR1, MXI1, PDHX, KCTD2, PHF8, TERF1, MEAF6, TACC1, HSF2, NKAPD1, ATP11C, SENP5, ZDHHC21, APC, NIPA2, MFSD2B, TEX12, FAM107B, CDCA8, LSM4, FOXRED2, RAB3D, ZKSCAN8, NEO1, TUBGCP3, ATP6V1H, ZNF830, TBL1XR1, LAMC1, ABI2, NUDT3, ZSCAN30, ZNF680, DCP2, CBL, SRD5A1, MAP3K1, ZNF436, BTBD10, UBE2W, FBXL20, TUFT1, DAZ3, PLEKHF2, POLR2M, RAD21, ATP11B, NAPG, GPR137C, MAPK1, TIGAR, LRCH2, BRWD1, ITGB1, KIAA1549, MED4, TMEM106B, CHCHD4, SMARCAD1, UBE2V2, GTF2H2C, PPTC7, SMG1, PRSS12, PPP1R12B, MAP2K1, MLX, KDM7A, AKAP7, NCBP3, LPGAT1, GOLPH3, RHEB, FYTTD1, GNAI1, CD9, PAWR, ZCCHC10, IKZF5, CT45A5, CCAR1, DYRK2, RAB11FIP2, GREB1L, MTHFD2, TNKS2, SUMO3, C3orf70, SEL1L, PITHD1, MAML1, RIMKLB, RLIM, WDR47, RALGAPA1, RNF212, LRIF1, PTPN3, UIMC1, SRSF1, NCKAP1, SLC12A6, PPP1CB, DHX15, PTPN2, RAD9B, ELK1, SH3KBP1, YTHDC2, C18orf54, PTPN14, SIRPA, PLEKHB2, STX2, TM2D3, TAF12, DAZ2, JMY, PMAIP1, RWDD3, KDM3B, ITFG1, CENPH, TRIO, VBP1, SSX3, TEX13C, ACVR1B, ZBTB24, GCH1, KIF14, ZDHHC9, C4orf46, AVL9, OSBPL3, MAPRE2, MYSM1, ZNF143, RAB1A, TAF7, CDC73, TNPO1, TPD52, CDC25B, PI4K2B, RAPGEF4, KIDINS220, TRIM71, DNAJB6, CLOCK, TSLIG3B, MORF4L2, IL13RA1, DCAF17, CCNT2, RAD1, NPAP1, RAD51AP2, GXYLT1, TAF5, RGMA, ARL5B, SEPTIN8, B3GAT2, SETD1A, RBM44, OBI1, COL4A1, PWWP2A, COBLL1, COPS8, FAM117B, KBTBD7, LAMP2, ZNF664, ADARB1, SFMBT2, ZNF280C, ZMAT3, ESX1, SLC71A2, OPA1, RNF34, ATG14, CDCA7L, UBE2E2, ALG10B, RRAGD, MAGEA11, HMGCR, RABL2B, TFDP3, CYREN, UBFD1, POLR3F, MIB1, ZNF727, SMAD1, INSIG1, TVP23B, CRK, UBE3C, CTTNBP2NL, DNAJC16, ZBTB16, TIA1, NBPF1, SIX1, FSAF1, SMC3, PTPN12, HEATR5A, CDYL, ATP2B1, MMD, RAB28, DUSP22, MAPK6, GPBP1L1, KRAS, PTCD2, SIK1, LUZP4, NCBP2, IFNAR2, ENOX2, PDCD6, TBL1X, MAPRE1, RNF144B, LMBRD2, SMAD2, DYRK1A, VOPP1, WEE1, YTHDC1, GAD1, CHTF8, ATXN3, ACADM, HEY1, WDR3, CRYZ, DDX3Y, RFWD3, TVP23C, RBM27, MYCN, BTG3, MTF2, SKP2, MDM2, R3HDM2, DLC1, GFM1, AASDHPPT, ZDHHC17, SUPV3L1, SRSF2, OTUD4, TNFAIP8, KANSL2, EFNA5, TATDN3, NIFK, RMI2, BRD7, BRCA1, PIWIL2, YWHAQ, BCLAF3, LETMD1, CDYL2, PPP1R8, RFXAP, JMJD1C, GTF2H3, MAN2A1, GMFB, ZNF813, FBXL5, SMC1B, RUMY2, MOAP1, CNEP1R1, AMD1, B3GALNT1, TAF2, CREBRF, MAGEA4, EARS2, NUCLEOLIN, RNMT, RRM2, HECTD1, RHOXF2B, SORL1, SGPL1, ATP6V1G1, NEK1, PPP6R3, CAMSAP2, SLC9B2, TSPYL5, SLC20A1, CRIPT, MSL3, MANEA, RBM47, NKTR, THAP1, MAP4K3, ZXDC, SMPDL3A, YIPF6, PPP4R3B, PRELID3B, TEX15, RAD21L1, HPRT1, FOXJ2, PDS5B, DAZAP2, USO1, CENPA, BCOR, OSTM1, SHISA2, HNRNPH1, CLASP2, SLK, TTC21B, LRRC58, ZNF606, MAP3K7, ANHX, MAT2B, METAP2, PRRC1, GRSF1, LTBP1, CHAF1B, YWHAB, NHLRC3, PNMA5, KCTD3, ZMAT2, ABCA5, B4GALT6, ZNF561, TTC5, SMC2, MBLAC2, SMG8, ASAP1, CUL5, REL, HCCS, ZNF320, PUM2, PRR20G, PCDH8, SLC23A2, AFDN, DSN1, THAP12, ZSWIM6, PSMB2, RASAL2, VPS37A, ZNF618, RNF212B, IPMK, DESI2, TMEM170B, DNAJC13, SPG11, OGA, MCUB, PTK2, EPB41L4B, SOX4, PIM1, ERI1, EDEM3, RIMS1, STXBP6, NEK9, XRN2, FAM135A, ZNF681, NAA35, FARP2, LRRC40, NXT1, ZFAND5, PPP1R3D, DDX42, DCLRE1B, FCHO2, TSPAN13, DHX35, LYPLA1, DNAJB11, REST, UHRF2, HNRNPD, TSN, DNAJA2, RUMY1, TRUB1, RAB22A, SLC30A9, RCC2, ZBTB44, ACLY, HMGXB4, PRDM2, CCDC117, RHOXF2, TXNDC16, RNF24, RNGTT, RPS6KA3, CENPE, SLC35D1, CHRAC1, PIWIL4, CYS1, BRMS1L, ZYG11A, EIF2S3, ZDHHC13, ANKRA2, DLG1, ZNF578, NPTX2, CLIC4, TCERG1L, PAQR3, RCHY1, MCMBP, TMEM9B, PREX1, GNAI3, SHOC2, PRAME, GNG12, ARL8B, MAGEC2, WDSUB1, OTULIN, ATXN1L, C6orf62, APPL2, DLD, ANLN, SUN1, MAP4K4, DEPDC1B, FZD7, ANKIB1, VHL, RSPRY1, HOMER2, MYO6, XIAP, STRN, CMTM4, OSBPL11, ARPC5, CCDC172, EGLN1, NUP160, GPCPD1, ADNP2, ZBTB26, MOSPD2, KLF11, RNF4, IPO7, KANSL1, AP3S1, RNF138, TSPAN14, DAZ4, HNRNPF, BMP6, ERICH1, REV1, ASAH1, CDC42SE2, RFK, PSIP1, TRIM23, ARPP19, JAG1, ARF3, TMEM263, VCPIP1, METTL8, BUB3, PIK3CB, CRAMP1, FNBP1L, THBS1, TMEFF1, SCAF11, TMEM50B, SESTD1, TFRC, RDX, FRS2, SMURF2, DCBLD1, SCAPER, MSL1, EFHC2, DNA2, ZCCHC4, CHIC2, AKIRIN1, PIKFYVE, CLNS1A, LEF1, MAGEA10, MPZL3, H3-3A, NAA50, TRA2A, TRMT10A, PRUNE1, KDM2B, DAZL, ADPGK, TXLNG, HSP90AA1, LMBR1, FAXC, HMGN2, RHOT1, PARP1, UBLCP1, SOD2, CAPZA2, MAP3K2, TMEM167B, MALT1, ZNF25, CYCS, DOCK7, PLPPR5, GDI1, KIF13A, XPO7, PARN, LCOR, DDX21, SLC25A30, BIRC2, CALU, NFYB, MAP3K4, BTBD7, EGR2, RNF2, ANKRD27, RGPD5, PNMA6E, ADSS2, BUB1B, EIF4G2, HESX1, C1D, TSPAN3, DKC1, TASOR2, LBH, ZIK1, KLF10, ARHGAP11A, SLC25A14, BMPR2, ZFYVE21, API5, RELCH, C1GALT1, CDCA4, BAG4, TMPO, HP1BP3, SPIDR, GNL3L, AZI2, SNX4, WDR36, FBXO11, PTBP2, BCL11B, SKP1, REV3L, SRSF9, LRBA, FBXL3, PRP4K, APLP2, PNMA8A, GIT2, ELAVL2, ZNF791, TMED2, RSBN1L, HDGFL3, DARS1, ACTL6A, COX7A2L, TP63, RPP14, PDLIM1, TEX30, PANK3, SRSF10, TMEM245, SLC22A5, TSLIG2, PPP4R2, RBMX, GTF2A1, BMPR1B, MRPS10, FIGNL1, SSR1, MOB4, SNX12, ELMOD2, ENOPH1, PER3, DACT1, FBXO28, GPM6B

Column: ADVS-11-2400692-s002.xlsx-Supplementary_Table_8_RIP_diff-geneID
Genes (1929): KIF14, NSL1, PHF14, RELCH, NSD3, PRC1, CLIC4, TGOLN2, ZFR, ZNF830, MBTD1, ZNF736, ZHX1, FZD7, CHCHD4, MED20, IPMK, SRR, BLCAP, ROCK2, PRAME, APP, CASP3, TSC22D2, C3orf70, LONRF1, LPIN2, RESF1, BANF1, ATL2, ZNF280C, NCOA3, DMRTC1B, CHIC2, TEX12, ARFIP1, CCDC172, CDC25B, MON2, PDIA3, SLC25A15, TMOD1, HECA, SCAPER, PDIK1L, HMGCR, DAZ2, ANKRD27, MARCHF6, ZNF143, ASF1A, CCNJ, FRY, ESF1, ZFTA, DCAF12, ZNF532, C1GALT1, ZMYND11, RNF138, RP2, PDZRN3, UFM1, RUMY4, RNASEH1, TRUB1, MBLAC2, PHC3, PPM1B, THOC2, PDHX, HMGB2, FBXO45, RRAGD, TVP23B, UBE2W, PLEKHG1, SP4, KATNAL1, EEIG2, DNAAF5, SLC30A9, KAT6A, TUT4, TACC1, PDCD6, USP34, NXT1, MAP1LC3B, RUMY2, MOSPD2, MAPRE2, SENP1, TCERG1L, PHAX, SRP9, RPA2, TAF12, CLDN18, TSPAN13, DDX21, TMEM167A, TMEM184C, C9orf72, ZNF207, MIB1, OBI1, YAF2, PRR20G, IFNAR2, TGS1, STX7, NFYA, ESCO2, ZNF738, RAB28, PMAIP1, CCDC112, GDAP1, INTS2, FBXO28, NKIRAS1, SBK1, SIX1, CNTNAP2, DSG2, RAD1, TCL1A, MAP4K4, PRUNE1, ZIK1, LRP6, TFDP3, SLTM, FGFR1OP2, EIF4G2, GPR180, RBMXL1, DCK, DNAJB11, SLF2, PSMD5, PARD6G, KIF11, N4BP2, CEP120, NREP, CD83, SRSF2, KNL1, KMT2A, KANSL1, XPO1, MPHOSPH8, CCNT2, PTK2, PRKAG2, BTG3, DHX40, RIMS1, MED14, TMEM9B, CLSPN, RAB6A, CKAP2, YWHAQ, NUSAP1, PARP12, RNF187, CAPRIN1, SECISBP2L, NEK4, CDON, GNG12, CDC37L1, POPDC1, FOXJ3, SQLE, ZNF681, LDLRAD3, TERF2IP, MYSM1, ACTR3B, GNA13, RALGAPA1, MGAT4A, QDPR, PPP2CA, DDHD2, FUT4, DR1, TXNDC15, ZNF248, TMEM167B, PCOLCE2, HIPK3, FPGT, FMNL2, EFR3A, HENMT1, MED4, SELENOI, CPSF6, C18orf54, ANP32E, SORL1, R3HDM2, CASC3, VPS37A, DDX6, CEBPG, ERRFI1, MOB4, WEE1, MAML1, TMEM106B, MAGEA9B, CSGALNACT2, SMARCA5, FBXW2, TJP1, EIF4EBP2, ACVR2B, RMI1, PSMB2, FAM9A, SCAF11, SLC22A5, TUFT1, GALNT12, RAB1A, PTPN20, CECR2, RWDD3, B4GALT6, CDS2, SNX25, FOXJ2, SNIP1, PI4K2B, RNF4, MBNL1, TRA2B, ARRDC4, RPS6KA3, TMEM50B, SESTD1, ANHX, KDF1, RWDD4, FSBP, RBL2, GOLIM4, C4orf46, SPATS2L, HNRNPC, FBXO30, DICER1, EGLN1, ADSS2, BNIP2, C9orf40, TBC1D23, HNRNPK, SKA3, TFRC, LPCAT2, PHAF1, THAP12, PARP11, ANLN, UBA2, MMGT1, ANAPC13, SORCS1, BCLAF3, JARID2, GLYR1, BEND2, ARHGEF9, FAM9C, NEK9, SPTLC1, YTHDC2, MAP3K2, CASP2, TSNAX, STARD4, GREB1L, UNG, SPCS2, ATG14, MIS18A, TOP2B, ZNF791, ABCC4, ZDHHC17, TFAP4, LTO1, LRCH2, PIK3CB, ADNP, SEMA4D, EEF1AKMT2, ABCE1, NCAN, B3GALNT1, ACVR1, FHIP1A, CACUL1, KAT14, HEATR5A, NAPG, MRFAP1L1, CDCA4, RANBP2, CPOX, CBL, DENR, CUL5, REV1, CHM, CENPK, ZBTB14, PAIP1, REL, VAPA, ASZ1, PIP5K1A, RBM12, ATXN1L, LRBA, SIN3A, MATR3, GMCL1, TM2D1, TAF2, CANX, SSX3, LEMD3, C11orf58, PDCD10, LDAF1, RAD21L1, TMEFF1, CEP97, AXIN2, MLX, NUS1, RNF103, PSMD10, EEA1, SHQ1, MFSD2B, RAB10, VAT1L, MESD, PIP4K2B, FBXL20, HMGN2, CHRNA5, WDSUB1, PGGT1B, SLC23A2, NEK1, SIAH1, SUSD6, MAPK1, NDFIP2, CDC7, ZNF850, VAMP4, CENPH, NR2C2, SMNDC1, N4BP2L1, SRSF10, SCML2, SRSF11, CRIPT, IPO7, ATXN3, LNX2, PDLIM5, YWHAE, MFAP3, BCL11B, ZNF711, JMJD1C, PANK3, VMA12, HACD2, PTPN12, HSF2, RSBN1L, CDC42SE2, EFNA5, RRP15, RNF212B, RBM27, AVL9, RABL2B, MYCBP, CSNK1G3, WIPF2, TRNT1, MOAP1, LACC1, LYPLA1, ABHD17C, ALG13, DAZ1, GET1, SMPDL3A, GPR137C, EXOC5, PPP6C, TMEM17, PAXIP1, NPC1, CHTF8, WNK3, SUZ12, EDEM3, IL6ST, LRRC40, RAP2A, SLC71A2, CCDC47, DIMT1, DACT1, TSEN15, PCGF3, CERT1, CD9, AKAP10, ATP2B1, TAOK1, EPB41, TRIP13, PLEKHA8, HNRNPD, MAD2L1, DCAF12L1, RPS6KB1, TRIM71, ETFBKMT, VANGL2, MYEF2, TAF7, KDM3B, ENPP4, PARP16, FNBP1, CDK17, PTPN14, MTMR9, NETO2, PYGO1, KCTD2, DDX59, RGPD6, RBM44, GJA3, SSX2, SMIM13, CASP7, PCGF6, SYCP3, STON2, MDM2, YWHAB, LEF1, GPCPD1, GJC1, FAM199X, LANCL1, PCNX4, KCTD9, CEP135, NPAT, PTGES3, ARF3, NPAP1, TRMT10A, CNOT6, BCOR, KDM2B, SHOC2, AP4E1, LMBR1, FMR1, ZDHHC21, SMAD2, ASAH1, ISL1, ZNF550, TIMCC, NUDT3, DDX3Y, DIP2B, CPSF2, ARHGEF26, MAGT1, P4HA2, DPYSL2, KLHL8, YTHDC1, WDFY1, CDKN2C, SKA1, BBS7, BAG4, TADA1, DNAJA2, SOX1, SRSF6, RAVER2, KBTBD8, LBH, BTBD7, VHL, RGS7, THBS1, MFHAS1, DMXL2, IER3IP1, ZMYM6, ZNF518A, KMT5B, TKTL1, BEND4, ARPP19, ACER3, KHDRBS1, RIMKLB, HERC5, SLC20A1, ELK1, QTRT2, TEX30, CDYL, RGMA, RBM26, LUZP4, FAXC, DAZ4, PCDH8, TAOK3, CRYZ, DPH6, VAPB, BRD10, AMD1, MXI1, CFAP97, CMTM4, ZNF333, PPP1R12A, CDK5R1, B3GAT2, UIMC1, ZNF717, SANBR, GOLGA7, ABL2, NUP58, COPS8, CXCL9, EHHADH, RNF144A, RBBP8, TMEM41B, CGAS, FNIP2, PSMA8, FSAF1, PPP4R3B, RNF144B, ANGEL2, PWWP2A, HOXB3, MALT1, MPHOSPH6, MAP7D2, SNX4, CCND1, RWDD2B, SNX6, PIGX, SFT2D1, GNL3L, COMMD10, IQGAP1, FANCF, ZNF141, CD2AP, ZCCHC2, SEC11A, GCNA, ARF6, TIMELESS, PDE7A, DDX42, RAD54B, WDR47, GCH1, H2AZ2, SCML1, BROX, DPPA4, ZNF436, BRMS1L, MRPS10, SMC1A, PIK3C3, ZXDC, RARG, SLC25A36, PTPN13, TDRD1, ZNF320, ARL1, SCAMP1, WNK1, TNKS2, RMP64, VPS50, STAM, TMEM231, AKIRIN1, SMC2, KLC1, N4BP1, PTBP2, YPEL2, FCHSD2, HESX1, LCMT2, HIF1A, TDRD9, NAB1, PDS5A, CGGBP1, FAT1, PTCD2, EPC2, P4HA1, CELF1, C1orf52, KCTD20, WASF3, RAPGEF4, ZNF578, MIER1, CRCP, ARFGEF1, RMND5A, ELMOD2, CYFIP1, RMI2, DENND5A, MOB1A, PPTC7, TRIM23, GTF2A1, PPP3CB, OPA1, GEMIN5, LAMTOR3, MYCN, BRWD1, TEX19, TMEM65, SNN, FOXO1, XRN1, TNPO1, OTULIN, NAMPT, BUB1B, DMD, XPO4, SMG1, MAP3K7, RNF227, SLC66A3, KICS2, MRPL13, MYO1B, LSM6, PPAT, CDK2AP1, WDR3, DPY19L3, GAD1, PLA2G12A, ARHGAP5, PPP1R12B, LOC102724428, CTBP2, TBC1D14, RBPMS2, PXT1, RFK, XRCC5, TMEM248, E2F5, BMPR1B, ADNP2, CDC50A, TET3, ARL5B, MDN1, LIN9, ELK3, YTHDF1, DNAJC3, TMEM255B, NUDT21, AGPS, DCAF4L2, PPP4R2, AGMO, GTF2E1, AKTIP, RHNO1, ZDHHC9, UBE3D, MAP3K4, TMEM38B, SSX2B, VAMP7, OTUD4, EPS15, RASAL2, PDLIM1, RANBP9, MAGEC2, RNF24, HECTD2, ZBED4, DGKE, SEC23A, C14orf39, RRAGB, CTDSPL2, THAP1, ZNF772, SSR1, NRAS, CCDC6, MTBP, SLC9A6, ZC3H15, PPIL4, WDR45B, WDHD1, RHOA, SKP2, SLC16A10, KDM6A, PTPRA, NFYB, MAGEA10, MCM2, MAP2K1, ACTL8, ARPC5, TRIQK, FGF14, ROCK1, PHTF2, QTMAN, TULP4, RGPD8, KLHL24, SAXO6, CRLF3, CENPA, ALG10B, LEPROTL1, DDIAS, TEX15, FGD6, MTF2, MAGEA2B, GOPC, TM2D3, RUNDC3B, BIRC2, RGPD5, ZFX, LRCH1, PRKD3, FNBP4, RNGTT, GIT2, CFL2, ATP11B, ZNF680, STK26, LAMC1, STAU1, COPS7B, AEBP2, WRN, EGR4, NUP133, GPBP1L1, KLHL2, ENTPD4, CCNB3, CENPP, TAF9B, PNMA5, PELI2, ABCB10, TFDP1, NELFA, SLC11A2, CKS2, MSL2, SOCS5, PPIP5K2, CTAG2, MCUB, RAB18, PPP1R8, PHF6, ERICH1, PTMA, SFR1, TMEM263, RRAS2, ZNF121, CCAR1, ZNF280B, HSP90AA1, NRF1, DAZL, CEP19, TRIO, ARCN1, VCPIP1, STXBP6, GPM6B, TMED4, CNTFR, NR1D2, METAP2, MACROH2A1, SRD5A1, IREB2, ATP6V1H, SPRY2, DYRK2, PACC1, PLCB1, POU2F1, SATB1, ZBTB24, MPZL3, SFMBT2, PPP1R3D, PRTG, GOLT1B, HMGA1, TRPM7, EIF1AD, HACD3, JMY, CDC73, H3-3A, MCM6, RAB14, DNAAF9, LETMD1, MAN2A1, PAFAH1B2, DCTN4, MEIOB, SRBD1, IFT81, KLF7, PELI1, BTBD10, SPOPL, AMMECR1L, CCDC117, TCF7L2, NIPA1, CORO1C, CREBRF, NCBP3, RFXAP, CYB5R4, PGM2L1, LMO2, TRA2A, TM9SF2, SMG8, ZBTB34, RASSF3, PLPPR5, CBX3, ZBTB39, IQCB1, NEK7, TATDN3, IBTK, TBC1D4, PASD1, SMAD4, POLR3F, JOSD1, KCTD3, CDK6, LIMS1, SLC26A2, IKZF5, PAQR3, SMAD1, BORCS7, ATP6V1G1, SPIDR, RIPK2, AUTS2, NEMP1, UHMK1, SHISA2, WDR82, SEC23IP, CCNA2, POLE2, ITSN2, TTC21B, HNRNPR, PUS10, CPEB1, TP53INP1, KDM1B, TTC3, RIF1, MTMR6, ATE1, MAGEA4, SEPTIN8, NCBP2, ZNF516, RADX, GXYLT1, TIA1, KLHL12, ARFGAP3, THUMPD1, ADPGK, PPP4R3C, SETD1A, HIBADH, ZNF727, GLCE, MRS2, PEX19, UVRAG, MAP4K3, CCP110, ZNF611, UXS1, PSIP1, SPG11, PHF8, SEC24B, RNF34, ERBB3, FAM120C, TMEM209, BMP6, EIF4A2, ANKRD40, EIF2AK3, MOB1B, OSBPL11, SS18L1, RBMY1A1, KLF11, PUDP, CDCA7, UBE2V2, TXLNG, ASF1B, MAP3K9, BNIP3, TTC33, LIPA, PAM, MAP3K1, RAD51AP1, INSIG1, BAZ1B, U2SURP, WAPL, KCTD18, PRIM2, ITGB1, ZNF134, TRAPPC8, ATPSCKMT, CCDC71L, ARB2A, ANGPT1, FBXO5, ZNF654, SACK1D, TSN, HDIP1, TTC5, MMS22L, SIAH2, NDC1, PBX3, GNPDA2, ATP6V1B2, BRD7, FST, TERF1, RBM24, RB1CC1, ARHGAP12, CIAO2A, USP1, SPAST, VPS13A, NUFIP1, GNB1, CLOCK, JAG1, ENOPH1, ZYG11A, UBE2Q2, FAM76A, DCAF4L1, TSPYL6, CRK, CHEK1, UTS2B, C1orf146, MIDEAS, DSN1, POLR2B, NAA25, API5, CCNYL1, RAD21, KBTBD7, ULK2, ABCC5, FOXRED2, MYT1L, ZNF678, LSM4, ELL2, WTAP, ISOC1, EVI5, MRE11, CLINT1, CDKN2AIP, PHF13, AP3M2, TMEM170B, NKAPD1, TRIM44, USP49, DAZAP2, FBXL3, RNF11, STX2, SIK1, PPP1CB, WDR76, ASAP1, NUDT15, LBR, USO1, CRY1, ZMYM1, NIPBL, SNX16, PCMTD2, ZNF529, BNC2, DOCK4, AP3M1, STK17B, NMD3, RCOR1, CAND1, TMEM245, ZNF468, FSD1L, ZC3H6, CNOT6L, PARPBP, VPS26A, MAGEB2, FAM117B, ARHGAP44, DARS1, CD24, PSMC6, FGFR2, RAB5A, PGAP1, CHMP2B, SLK, TMEM14A, UBE2D1, EPB41L5, NHLRC3, MSL1, SNX10, UNK, TCF7L1, SLC9B2, SINHCAF, CRMP1, MCM10, ARL8B, EGR2, TRIT1, UBR7, DZIP3, CENPE, GAN, MARK3, ILF3, STX12, MED28, UBQLN1, RHOT1, PARP1, JADE3, UBE2F, RSL24D1, PCBD2, ZNF318, ZNF281, ACVR1B, HDGFL3, ACAD8, NAA35, BET1, SIRT1, FOXN2, PAPOLG, KIT, XPOT, STXBP3, PRDM2, PSME3, SMARCAD1, FBXO7, MAPRE1, IMPACT, YTHDF3, TSPYL5, UCHL5, ZKSCAN8, DMRTC1, NPTN, ARMC8, RALBP1, FRS2, HLTF, PLEKHA2, TMEM87B, OGA, FAM9B, TMEM267, RNF2, ARL5A, TP63, ZNF507, ZDHHC13, MAP3K20, IMP3, MGME1, THUMPD2, RCC2, FAM43A, PLS3, MEAF6, MIS18BP1, SDC1, METAP1, ZFAND5, PPM1H, MORF4L1, GTPBP2, NEDD4L, SPRED2, DLD, DUSP5, WDR44, ABCA5, ERI1, DCBLD1, SAP30, FAM135A, RFWD3, REV3L, HELLS, RIT1, MCM3, ZC3H13, NARS2, DTWD2, ZDBF2, ARHGAP11A, S100PBP, RAD18, UNC119B, ZNF185, UBE2E2, UBE3C, PAK1IP1, ANKRA2, SEPHS1, ZBTB33, EFHC2, FZD3, STOM, MB21D2, ZYG11B, STAG1, TXNRD1, TCERG1, TEX13C, HNRNPAB, TMEM230, RASA1, TNFRSF10D, PLEKHM3, APC, ITGB3, ZNF492, MAGEA11, ACADM, LIN28B, AKAP11, UBE2T, DNAJC13, STARD7, SEH1L, FBXW7, PTPN9, CNTLN, ZBTB26, TUBGCP3, TSLIG2, CDCA8, BZW1, ACKR3, SLMAP, SLC25A17, RAB11FIP2, LMTK2, DENND10, EIF2S3, FKBP1A, POLR2K, ADGRG6, MAGEA9, BMPR2, APPL2, KIDINS220, SUMO3, RPP14, OSBPL3, ZNF606, MTHFD2, SOX17, TMPO, KIF3A, JAG2, C5orf22, NRBF2, TFAP2A, RYK, KANSL2, DEK, PDE5A, ZNF483, TMCC3, RRN3, POLR2M, UBFD1, ETV3, CDC6, HORMAD1, NXPE3, WWC1, PARN, FUBP1, GPRASP1, DUT, RNF149, ZCCHC10, SGPL1, BMAL2, THAP11, HSDL1, UBE2G1, ATAD2, FAM114A2, CASD1, NECAB1, CLNS1A, RLIM, ATP11C, PER3, RNF212, MAGEA6, SEL1L, MTMR12, CLASP2, ZWILCH, C1D, FGF13, SMC5, CEP85, CAMSAP2, PRKDC, ASB9, TMTC4, MCMBP, MTPN, ARSB, PPP6R3, CT45A5, LIN52, KDM7A, SMCHD1, ZWINT, PMEPA1, CYCS, GTF2H2, FAM133B, LPGAT1, AZI2, PIGA, FIGNL1, DCP2, GPATCH8, OARD1, GLS, SRSF1, GFM1, LRIF1, GNPTAB, ITSN1, AFDN, PIWIL2, STRADB, RUMY1, TCEA1, NCK1, DLAT, MAT2B, SSH1, TBL1XR1, SLC39A8, CAPZA2, YRDC, ADARB1, DCAF17, ATG5, TSPAN14, HS2ST1, SDC2, SYPL1, ZNF267, RCHY1, SFPQ, XPO7, ZNF217, SMS, YTHDF2, NR6A1, IRF2BPL, LCOR, SLC35D1, PRPF18, SRSF9, JRK, TP53BP2, KIAA1549, MBOAT2, ADGRA3, SERPINI1, RYBP, SNRK, SUPV3L1, CMAS, PEG3, PIKFYVE, PUM2, DLG1, HECW2, AASDHPPT, G2E3, HIGD1A, GOLPH3, SPRED1, RAMACL, NUP160, COMMD2, TLNRD1, LAMP2, CENPQ, GMFB, ZFAND6, PAWR, SMARCC1, PPP2CB, HSPA13, TUSC3, CPEB4, PIWIL4, TRAPPC6B, UTP15, RUMY3, EMC1, GGH, HAPSTR1, DESI2, ATP2A2, SIKE1, POLR3G, CCT6A, LMBRD2, NPTX2, KRAS, TRIM4, KLHL13, EPB41L4B, COL4A1, SLX4IP, DCLRE1B, PRP4K, PLEKHA5, CDK2, ZNF623, GDI1, ACTL6A, DHX35, STIMATE, ACLY, POMK, PDCL, PRKAB2, CTNNB1, ZCCHC4, COPB1, TSLIG3B, VAMP3, RBPJ, ABI2, ZNF488, DMRT1, DAZ3, ACBD3, TCF12, C21orf91, TIGAR, NKTR, G3BP2, SPRYD7, LCLAT1, SP3, CASP8AP2, NAA50, YIPF4, DSCC1, RDX, ZMAT3, PALS1, EBF3, LNPEP, MAGEC1, POU3F1, TFCP2, CBX1, MCC, SOX4, COBLL1, MAGEA1, PRSS12, CDCA7L, XRN2, ENTPD5, OSBPL8, GTF2H3, ALKBH5, ARHGAP21, NAPB, HOMER2, LRCH3, AP3S1, SNRPD1, ZNF770, C18orf63, SUN1, UBE4B, ZMAT2, RB1, GINS1, G3BP1, TMEM123, TRMT6, FECH, BTBD3, CYS1, AZIN1, CS, PFAS, AMMECR1, NBPF1, SRSF3, TGFBR1, TXNDC16, TRIM59, SET, GTF2H2C, GPRASP2, ZSCAN30, ZNF618, VMA21, ZNF624, IL13RA1, BNIP3L, GLDC, ZNF655, CTTNBP2NL, RAB22A, TMED2, TBL1X, GPC4, TAF4B, HOXB7, GID8, MORC3, PNMA6E, TASOR2, SEPSECS, RFC3, CDYL2, TNFAIP8, RNPS1, SNX12, TMED7, HNRNPH1, GOLM1, PTPRG, RNF6, RRM2B, GABPB2, DYRK1A, DNAJB9, UHRF1, OIP5, ZNF644, CNOT7, NCOA2, FNIP1, ZNF813, PDS5B, LRP12, SLC5A3, MINDY3, SLC25A30, MEIOC, DCUN1D5, HLF, ARF4, MSL3, XK, SNX30, TRAK2, SAMTOR, RUNX1T1, USP9X, ADAM10, CHSY1, LTBP1, WDR36, CPLANE1, SIPA1L2, ZBTB44, RBBP4, NEO1, MAGEA12, TM9SF3, GPR27, USP12, RBMXL3, SLC35F2, STRN, MORF4L2, UHRF2, FCHO2, MATCAP2, CALU, C6orf62, ESX1, FAM234B, EARS2, TAF1B, ZNF845, HPRT1, RCAN3, METTL8, NECAP1, ING3, TSHZ3, TOP2A, GRSF1, OTULINL, ZBTB10, RBM47, PCYOX1, RPE, HNRNPF, FBXL5, TEAD1, HNRNPH3, FAM91A1, ELAVL2, TMEM33, UBE2E3, STK4, RHOXF2, HMGXB4, MAGEA2, TMX1, ZSWIM6, DTWD1, RBM3, ZNF761, USP31, BRCA1, CETN2, DEPTOR, SBNO1, TSPAN3, ZBTB16, ZNF518B, SLC39A6, SART3, TMEM98, SYNCRIP, XIAP, LRRC58, HMG20A, TULP3, C2orf69, WDR11, RSPRY1, RBMX, RNMT, FARP2, DDX17, COQ10B, TPD52, ATP13A3, VOPP1, TRIM45, ITFG1, LSM14A, SLC25A32, RAP1B, SEC24A, ICE2, NCOA5, EZHIP, ABRAXAS1, PHF12, SENP5, GNB4, BMI1, YIPF6, SHE, VPS36, PITHD1, RPS6KA5, SLBP, DHX15, SPIN1, KIF13A, KLF10, FBXO11, ARHGAP29, BRWD3, AGFG2, LMAN1, PRRC1, NET1, SSX2IP, PRKX, LSM11, NCOA6, KLHL5, AKAP7, GCLM, ZBTB35, CUL4A, NAA16, BARD1, ELF2, ZNF280D, RDH14, WRNIP1, ZNF28, GFPT1, FAM107B, C5orf47, SYN2, HTATSF1, TMEM168, ZNF649, FAM168B, GNAI1, PIAS3, MGAT5, SMC1B, PPP3R1, DNAJC16, ZNF561, YWHAZ, DNA2, RBBP9, FYTTD1, DCPH1, DENND2C, HP1BP3, AKIRIN2, SYCP2L, UBE2E1, OXSR1, JPT2, SMC3, SLC35E1, ATG2B, ZNF264, EI24, CCNI, E2F6, ELF4, NCKAP1, RPS6KA6, WBP11, ZNF136, PREPL, RAMAC, EML4, MIER3, SAE1, SERPINE2, PREX1, PIK3R4, RC3H1, AADAT, COQ10A, DAPK1, RIMOC1, SLC35F5, MKRN1, MAPK6, SHTN1, SH3KBP1, CD164, UBA6, TEX13D, SAV1, SPG21, NT5C3A, NXT2, CDC27, RAD51AP2, BUB3, GPR160, PIM1, ERH, SSX1, WDR41, CHUK, HMGB1, UBE2B, CHAF1B, VBP1, DIP2C, CYREN, LUC7L2, APLP2, KLHL20, PPP1R15B, DLC1, LYSMD3, TVP23C, CKS1B, MZT1, RCBTB1, RAD9B, KLHL15, GNAI3, RRM2, HCCS, NELL2, MELK, MAGEA3, ZDHHC20, UTP25, TPRG1L, PLEKHF2, PJA2, ECT2, MAP3K5, CCNG2, ENOX2, RHOXF2B, RAN, POLE3, TWF1, CHRAC1, STRN3, DIPK2A, DOCK7, HNRNPH2, DKC1, SLF1, CRAMP1, FNBP1L, NAE1, USP3, MANEA, CYRIA, PRELID3B, DNAJC6, ZFYVE21, TLK1, XKR9, SKP1, YY2, RBL1, PTPN3, ZBTB11, PIANP, DNAJB6, SYT14, HYCC2, CNIH3, HEY1, PCLO, ZNF25, SLC12A6, DUSP22, ABHD5, PDCD4, RICTOR, NIFK, OSTM1, DEPDC1B, ANKIB1, GABPA, PNMA8A, PRMT3, TRPC1, REST, SELENOT, TLE1, NEDD4, SMURF2, RAB2B, AK3, NIPA2, ZNF236, MYO6, COX7A2L, BCORL1, HECTD1, ZNF765, STOX1, MMD, TAF5, PTPN2, ZNF304, TAF13, RAB3D, NUCLEOLIN, SIRPA, GCNT2, UBLCP1, TMEM128, SMAD5, PLEKHB2, TMEM87A, RHEB, PUS7L, BLOC1S6, TRAFD1, SLC25A14, CMPK1, KCTD5, CNEP1R1, BCLAF1, CPD, FGFR3, MITF, BCAP31, SMARCD1, LRIG1, LARP4, ZNF664, PPID, AMOT, AGTPBP1, CHAMP1, GFRA1
